Paper: PMC4345969
Gene lists read by software from the paper's tables and supplementary files (Rummagene). Names were converted to human gene symbols, whatever the organism studied; row order is not kept.

Column: ibd-21-251-s007.xls-silverberg_snpoverlap_txt-SYMBOL
Genes (289): PDZK1, FAAH, ABHD10, CYP4F2, UQCC2, LTBR, CHPT1, EXOSC6, PTGR2, GBP3, ATP2A3, PSMD5, SNX11, PDE8A, MERTK, ADCY3, BTN3A2, NQO2, YBX2, CEP104, ZNF329, NADSYN1, DRAM2, IFNAR2, PNLIPRP2, LYZ, WDR55, TMEM141, MCOLN2, CWF19L1, CRACR2B, MIF, PRMT6, PROM1, ZC3H3, ZNF622, MRPL19, LYSMD4, SFMBT1, GGH, C1orf50, GSTM3, PGAP6, DMAC2L, SIRAL2, RTCB, PTDSS2, SMPD2, MRPS7, KCNS3, DDX59, TEAD2, NSUN2, ATP5IF1, ROBO3, VAMP1, PRKAR2A, SLC22A4, TMTC4, ELP3, HIPK2, ACCS, ZFAND2A, DCTN5, TUBG1, IL1RN, USP4, GMPPB, STEAP2, THNSL2, ASL, GGT1, WFDC3, CPSF1, ANAPC13, PHLDB3, PAX8, NPDC1, ELP5, PPIL3, RCN3, ERAP2, AP3M2, TMED5, PYROXD2, ABLIM2, GSN, PCDH20, IQCB1, RARRES2, RABEP1, TOMM7, NTPCR, NMRAL1, BRWD1, SAMD3, MGMT, METTL27, ZNF211, PTER, HK1, SSTR2, SMIM19, CHURC1, RPS16, IAH1, LDAH, KYAT3, GSDMD, ENOSF1, ANKRD36B, NEK11, SLC67A1, UBE2L3, IL6R, XKR6, MSH3, S100A13, GPD1L, POMZP3, PGAP3, CDC16, PIGN, DHX38, WDR18, IGFLR1, RPL22L1, LACTB2, HNMT, PCK2, VWA5A, RIGI, NEK3, PIGP, SLC28A2, TIMM10, CTSS, QDPR, CPNE1, ACYP2, THOP1, BTNL3, SURF1, ABHD12, PROC, AFAP1, LIAT1, NDUFS5, BORCS7, MUC20, KLHL36, GSDMB, RTN1, FIS1, C19orf33, MAPK13, SERF1B, MUC1, ICA1, CTNNAL1, KNG1, ARSA, HLA-DRB1, NIPAL1, ERMAP, RNF167, SNX8, HLCS, CAPN12, ENTPD2, RGS12, RAD51C, TFIP11, SH3YL1, AXDND1, FN3KRP, PANK1, POLR2L, VRK3, NUDT14, OMA1, PEX6, SERGEF, AMFR, HIBCH, GAA, INPP5E, HLA-C, ADAT1, GPX7, DDT, ZNF318, C4orf33, CBLN3, DECR2, ABO, ZNF215, U2AF1L4, BKGD, POLE4, AGA, UGT1A1, SCO1, CBR1, HFE, RAB29, CCDC25, ZNF880, TRIM4, SLC29A4, STEAP3, GUF1, SPG7, POLR3K, MRPL34, SNX16, POLR2J, MED4, MRI1, GFPT1, KLK1, TMEM200A, HEATR6, CFAP91, FUT2, MIX23, FDX1, RPL13A, BTNL8, SNAP29, GRHPR, NMRK1, NCAPD2, ZSCAN31, B3GNT8, KCTD2, CHMP4C, NSFL1C, PSORS1C1, PFDN1, SLC44A3, CSTB, CCDC32, SPSB2, PRELID1, RRP7A, TMEM231, NUDT2, MRPL21, LDHC, STEAP1, ADH1C, PIWIL4, PSCA, GSTT1, TMEM220, TK2, RABGGTA, SLC35F2, ATG10, NAGK, SYS1, ARL17A, CROT, SETD9, MMUT, FAM149A, BBS2, HSD17B12, DNAJC15, SPATA20, GPR180, SLC2A8, NOMO1, ACADM, FOXRED1, MAN2B2, RPS26, GALC, CD151, YBEY, SETD4, TMED6, ZG16B, FCGRT, TFB1M, DYNLT2B, SPG21, DENND2D

Column: ibd-21-251-s007.xls-silverberg_snpoverlap_txt-SYMBOL_S
Genes (101): TTPA, SETD4, NSUN4, ERAP1, ANKRD36, WDR6, UBA7, RNH1, XKR9, ZFP57, ZNF554, GTF2H1, RCN3, ADH1A, ATP7B, VN1R1, SLC20A2, ACTR1B, NUP85, BTNL3, ITIH4, GET1, MICAL1, ZSCAN23, CD151, SVBP, GBP1, MCM3AP, SLC35G5, NT5E, ENO3, ENTR1, BTNL8, CLDN7, MCOLN3, SNRNP25, ARRB2, CLEC18A, AFG2B, HORMAD1, IGHMBP2, SIRPB2, BCKDHA, TMEM200A, CDR2L, NPHS2, RIBC2, RRN3, CKAP2, HLA-DRB5, SLC52A1, NT5C3B, TTC3, DHCR7, RPL13, AFAP1, RAB24, RETREG1, SIGLEC16, LRRC61, LRRC23, PM20D1, U2AF1L4, SUCLA2, DHRS1, ERLIN1, TAPBPL, LSS, CRIP3, MICA, MRE11, SUPT4H1, BBS2, CHST6, CCDC15, WDR5B, TAS2R38, TMA7, CYP4F11, ZC3H3, TK2, YEATS4, DR1, GTF2H2, ADAT1, HLA-DQB1, SPCS1, GPR135, OR2AE1, STEAP2, CLUL1, EMC9, DNTTIP1, ESCO2, GSTT2, KIF20B, ATN1, STOX1, GSDMB, DRAM2, L2HGDH

Column: ibd-21-251-s003.xls-descol_locuslabel_txt-SYMBOL
Genes (184): SLC6A12, CYP27A1, AMFR, PRELID1, CTNNAL1, PIGP, CRYBB2, METTL27, EEF1B2, ZFAND2A, DBNDD1, ECI2, TRIM4, POLR2L, MRI1, PPP2R1B, DCAKD, CAPZA1, FASTKD5, ENTR1, CMPK1, TIMM22, ATP5MC1, AP1S1, IRF5, UFSP2, CPNE1, SLF1, SLC28A2, MCOLN2, PHETA2, NDUFB1, RPS6KA2, TNFRSF6B, TRIM3, COMMD7, CD9, GBP3, PFKFB2, WAC, HFE, PPARGC1A, CARS1, MRPL27, RPS16, LRRC47, OR2A7, PEX6, ABCB11, PYROXD2, SP110, RPS26, VAMP4, PANK1, LIAT1, CD6, ZDHHC7, TMEM220, RNF157, TIMM10, RNF13, UBA7, ARHGEF18, SRSF6, TRA2A, CHST13, C8orf33, SRGAP1, NUDT2, MRTFA, CAPN9, SMG7, MS4A12, TNNC1, SMC2, LRRCC1, CYB5A, GALNT4, STEAP3, SFMBT1, ATP5MK, OAS1, SLC67A1, EEF1AKMT3, C17orf75, DCTN5, TRIP6, PTER, RASEF, PHYH, CCDC32, TIPRL, ANAPC13, ALPL, RAB3IP, HLA-DRB1, RMI2, ECHDC1, ABLIM2, SNAP29, RO60, PSCA, KDELR3, SNX8, HMBOX1, ENOSF1, FKBP1A, PIGN, ATP5PD, RSPH10B, AQP7, ABO, KYAT3, KCNS3, POLR2J2, FUT2, MAVS, AGPAT1, NOSTRIN, ATP13A1, IMP4, ANKRD36B, ICA1, ARHGEF19, WDR41, PPIL3, ABHD12, GSDMB, CPLX1, WDR48, VASP, MBP, MAPK9, ATP1B1, TBC1D9B, GPR180, NMT2, POMZP3, SYS1, CAMKK2, ELP5, TTC32, GGT1, HLA-C, MRPL21, COL9A1, AK1, NTPCR, TMEM176B, PLEKHH3, BRWD1, NUDT1, PHLDB3, SLC16A14, MGMT, FAM221A, RIGI, ATP5IF1, HOXB7, TTC39C, SETD9, GMNN, SPI1, VWA5A, SIRAL2, UGDH, ERAP2, CHURC1, MRPS10, CDK5RAP2, NFKBIE, WFDC3, S1PR4, RBCK1, UBAC1, HIBCH, SLC45A4, RARRES1, APIP, LPCAT2, FYN, HSP90AA1, PDE8A, LRATD2

Column: ibd-21-251-s005.xls-ti_locuslabel_txt-SYMBOL
Genes (90): UQCR11, TECPR1, PTER, PEX6, PNKD, CAMKK2, ZFAND2A, NFYC, DBNL, ATP5MK, KCTD10, DDX19B, HMBOX1, PANK1, RAD51C, HLA-C, PHB2, TOGARAM1, SUPT4H1, TFF2, SNAP29, C6, N4BP2L2, MUC5AC, LIAT1, AK4, SIRAL2, FN3KRP, HLA-DRB1, INTS10, RPS6KA2, NCAPD2, DR1, RALGAPA1, ZNF189, MRPL21, VKORC1, ELP5, RPS6, TMED6, PPIL3, FAM177A1, ZUP1, METTL15, CDS2, PRELID1, MGMT, PLAAT3, ERAP2, LRATD1, C17orf75, C1orf210, POMZP3, CHURC1, WDR41, AXDND1, STX5, ACOT1, IRF5, ESPL1, PCDH17, CRYBB2, EIF5A, HEPACAM2, ACER2, INPP5E, LPCAT2, ABHD6, HSD17B12, RPLP0, SLF1, ATP13A1, DCTN5, GBP3, UBR7, EIF4E3, TIPRL, RPS26, BOK, OAS1, EIF4EBP2, PIGN, CYP2C8, RNASE4, TLE5, TIMM22, RNASEL, RPL8, POLR2J, HFE

Column: ibd-21-251-s001.xls-rectal_locuslabel_txt-SYMBOL
Genes (993): TACC1, KLHL42, COBLL1, TRIM3, MRPS22, NAGK, PFKFB2, CDKAL1, MTOR, BAG3, RAMP1, GFI1, WDSUB1, PPM1H, PDE3A, UQCR10, RASEF, NAGPA, NMRAL1, EGR1, YIPF5, CYCS, KDM4C, AKR1B10, THRA, KCNS3, MIIP, ZNF232, SPINK1, RSPH10B, RPL38, COX16, IMMT, BMI1, COL9A1, USF1, PISD, ASCC1, THNSL2, EPCAM, MBP, ST3GAL4, SLC33A1, DIABLO, TP53I13, FDX1, HIVEP1, ZMYND12, HK1, ACCS, DECR2, PACSIN2, SRSF6, CFAP95, ZNF318, KLF6, RAB22A, FOXM1, RCCD1, OXNAD1, AMD1, HNRNPC, MGA, OCIAD2, HEBP1, DBNDD1, ATP5IF1, PCM1, SOD2, SLC2A12, SCP2, SF1, LDHC, HAS3, ACOX2, MTG1, NOP2, IFT38, HNRNPL, RAB29, CEP104, CSTB, ST3GAL3, COL15A1, TMED5, MRI1, CLEC16A, DYNC2I1, ENPP3, TPGS2, SMPD2, TSPAN14, GORAB, TCF7L2, RASSF4, ASPSCR1, FBP1, SMIM26, THOP1, WDR41, RPL8, MYL12B, PCSK5, CDK5RAP2, TMTC4, COQ5, VASP, MGMT, MRPL21, LYRM4, KYAT3, A2M, FGR, RARRES1, CRNKL1, DNAJC15, RRP7A, GPX4, MTRF1L, ATP5F1C, PATJ, GPR180, LCN12, SYT11, PGP, CHRNB1, C1orf122, SRP14, RAI14, RMI1, WDR55, PNKP, JAG2, ARG2, TRIM9, CRYBB2, SULT1B1, AARS2, PSORS1C1, NDUFB1, CD36, CAPG, MT1E, ATG16L1, SYNJ2, PTK6, TMED6, TMEM170A, PPIC, CHRM3, MGST1, SLC35F2, BRI3BP, IL6R, ARB2A, ZRANB1, SENP2, ALDH3A2, SYT13, GAK, ELMO1, VWA5A, FES, SLC25A29, RAB11FIP5, MLXIPL, EIF4G2, ABHD12, VPS26C, WDR48, SIRAL2, FAM221A, PTPRA, RPS26, PHYH, MANBA, BAZ2B, CAMKK2, SARAF, WDR4, SPG7, RTCB, COX15, SFMBT1, PDE8A, RPL28, MUC1, MCOLN2, TSNAX, PHF21A, GRTP1, SGPP2, SCFD1, EXOSC6, FIS1, WNT5B, MYO7B, MBTPS1, HMGCS2, PRMT2, ANKDD1B, FOLR3, IFI27L2, KCNK10, HMGXB3, ZNHIT6, STOX2, MIX23, TRNT1, QDPR, VPS51, UGT1A1, SLK, FLYWCH2, TM7SF3, TARBP2, RPL22L1, SLC16A10, CD68, DEPDC5, LONP1, EHHADH, AP3D1, IL1RN, SOX4, NR2C1, TUBG1, ACYP1, COX6B1, GGT1, BLOC1S6, MBOAT7, DCUN1D5, PLBD2, RAB3IP, AGA, TIPE3, RCE1, BATF, MSH3, SLC6A12, ZXDC, LIAT1, BIN1, TRAPPC2L, SNX19, TXNDC17, MAP6D1, CFAP68, ACTN4, FOXRED1, GPX7, SNX11, ST14, NSUN2, ACADM, ACAA2, ZDHHC6, NTHL1, ITPA, RAB23, YWHAB, ABI2, SNAP29, TFAP2C, SERPINE2, MAN2B2, PIGP, EIF5A2, METTL27, PPIL3, PPP1R12B, CPT1A, GOLIM4, RNF157, YWHAE, SBF1, PCGF2, KDELR2, OAS1, KLK1, TTC32, VWF, BORCS7, DENND2A, TFB1M, CLRN3, HNRNPF, CCSER2, ZNF559, WASHC3, ADAMTS1, TSG101, PRMT6, RTN1, NDUFAF1, TRMT112, PTDSS2, RARRES2, MYH14, EFR3A, KCTD10, TIMM10, RPS16, CPNE1, FAS, C1orf210, SLC28A2, BCR, SLC7A5, CDA, ITPR1, PLD1, DEFB1, ELL, SASH1, SNCA, DUS3L, ALPL, SMIM20, GTPBP10, KCNMB1, SPG21, PCYT2, TMBIM1, GNA12, CCDC85A, SYVN1, GBP3, SLC16A14, GATB, LITAF, RPS6KA2, PSMB9, CDK9, SLC25A16, GDF15, CFAP410, STX4, VASH1, ILDR1, MAPK9, MMUT, POU2AF1, RABEP1, VEZT, CWF19L2, ARHGAP21, HEMK2, NOTCH2, LYZ, VRK3, BKGD, PCYOX1, PHOSPHO2, TRIM68, GZMH, PKP2, UBE2E3, LACTB2, EFCAB14, ATF7IP2, TWIST1, USPL1, GFPT1, BBS12, DMRT2, SUB1, DHFR, ARID4A, LINS1, PCDH1, MX1, IQCB1, HADHA, DMKN, CCDC170, FIRRM, CD59, RPA3, WFDC3, LCMT1, RBCK1, C4orf33, GDE1, CAB39L, ACAT1, MAL2, NEK3, MGST3, POGLUT1, SHISAL2A, CLIC6, SLC1A1, SIMC1, SNAP25, CC2D1B, PYROXD1, LGALS3, HTATIP2, WDR11, DIP2A, RRAD, RBFOX1, COA6, BBS7, RPA2, ANKRD40CL, NT5C3A, SLC16A9, ST6GALNAC1, CYB5R2, HLA-DRB1, USP39, MLYCD, VAMP4, OSBPL5, RELA, CFAP91, PNLIPRP2, N4BP2, TTL, ANKRD36B, HNRNPAB, OMA1, MRPL35, HOXB7, IGF1R, PITRM1, PTER, UFSP2, NTPCR, KLHL36, GGH, ANKMY1, MZF1, SNRNP27, SLC29A2, MYO5C, NOMO2, PRELID2, TRIT1, CHMP4C, TAF15, RABGEF1, MERTK, CDH11, CCT5, NAXE, SUCLA2, NT5E, PFKFB3, P3H2, GAA, PARD6B, CAV1, C17orf75, H2AJ, ZNF786, TMEM245, ATG10, ZG16B, AMFR, GSTM3, NICN1, XYLB, IER5, SPPL3, PLPP3, HPS5, ZC2HC1A, BTN3A2, SLC17A9, NAT1, TAF10, LAMA3, ERGIC1, HSD17B2, SCARA3, USP36, NOMO1, TMEM70, GLB1, TYW2, INTS4, LSM7, ARAP2, PSCA, AQP9, GK5, TBC1D7, ZDHHC7, MAPK13, TIMM22, KIF1B, SYTL2, WDR18, NRDE2, SURF2, NOTCH1, FN3KRP, INPP5E, KANK4, TTC12, ADH1C, MAD2L1BP, NFKBIE, LIN54, TRAPPC12, ATP5MC1, SERGEF, LPIN1, GOLGA1, ZNF880, SNX16, ARID1A, XKR6, TECPR1, PIGN, DDX24, SLC35B1, UBR7, CHRNA1, DHX38, CAT, MED17, POLR3K, CDC16, MCMBP, STBD1, LAPTM4B, COMMD7, DDX59, TUBAL3, OSCP1, WARS1, CHPT1, UNC50, TBC1D9B, CTC1, PIWIL2, SAR1A, ACYP2, TRA2A, DCP1A, ANXA11, LTBR, MTHFSD, KNG1, IRS1, ATG12, AP4M1, PTGDS, SLF1, HEATR6, ZNF622, ARHGEF16, CBLN3, HSD3B2, CRIPT, C19orf33, ZFYVE21, STAT3, ARHGAP44, DMAC2L, ASPHD2, MYOF, LYSMD4, ATXN1, RGS12, EML3, CHST13, ELP3, ZNF586, RCAN1, IRX2, ECHDC1, SURF1, CRACR2A, FZD8, STYK1, AMACR, CTSC, TENT2, NEK11, GSTM1, RYBP, NSFL1C, PPP3R1, INVS, TCAIM, EPDR1, LEPROT, TRIM4, TOMM7, ZMPSTE24, SLC22A4, PANK1, TSSC4, B3GNT8, IRF5, MED24, C19orf12, TFCP2, SMARCE1, TSPAN9, GPD1L, SLC25A26, ZBP1, PDGFRL, DDX39A, CYP4F3, REP15, LRRC75B, KCNJ8, INMT, MRPS10, ACOT4, CASTOR1, CCDC32, PDSS1, CTNNAL1, GSTO1, PRKCSH, MKRN2, CXADR, CYB561, CERS5, FAM149A, ODF2L, PDGFD, TATDN1, SLC17A8, NADSYN1, CBX6, RGS10, DAO, DMTF1, HSPBP1, SLC33A2, RIDA, ZNF215, MBNL1, EEF1AKMT3, ZDHHC3, TBCA, SHD, CCDC25, ATP13A2, ACSL3, CDS2, HNRNPH1, SLC2A8, MON2, MOCOS, SETBP1, ABCA1, PLK1, CCL8, ATP2C2, SRGAP1, GALNT4, PEPD, GRHL2, PIGR, CYP4V2, STK25, HLCS, RSRC2, FAAP24, OSGEP, DCTN5, PROM1, EIF2S2, ZSCAN16, ARL14EP, SH3BGRL3, BST1, MAMDC2, CROT, PLPP2, CYB5A, CYREN, SLC44A3, TACSTD2, BMP2K, TRMO, KANK1, IRX1, STX6, SPA17, IFNAR2, GMPPB, TNFRSF25, ANGPTL4, KDELR3, NUDT2, ZC3H11A, RPL7A, CHURC1, PPP1R26, PGAP3, EPHX2, TXN, MTHFS, BCO1, NMRK1, SRSF10, COG2, HMBOX1, B4GALT7, BICRA, ZBED11, ATP6V0E1, SMIM19, PSMD5, RPS9, OAS3, ATXN7L3B, TLCD4, RUBCNL, HLA-C, APOL1, PYROXD2, SPON1, AKAP13, HIBCH, CEACAM7, ENOSF1, ERAP2, CD1D, PYCR2, RNF207, TTC38, C1orf54, C8orf33, UBE2L3, CCDC50, PDCD2, ARHGEF19, PRKCQ, NQO2, CYP4F2, POLE4, SLC30A1, AP3M2, PTGR1, LACTB, GSTK1, RNF167, SPOCK1, ENTPD4, SLC25A33, PMM2, NDC80, ATG9A, SLC10A7, GSN, FOXN3, CAPN3, UTP6, NOXA1, DDR2, PUS7L, HELZ2, RAB5C, CEP15, ACOT13, CENPM, PAX8, MTFR1, SPOCK2, SNX8, MUTYH, UQCC2, DROSHA, C1orf50, CWF19L1, CHST6, RBM12, PRKAR2A, FAAH, POMZP3, PAM, ATXN3, DPH3, FRMD1, BIRC6, INTS1, ABCC4, USP4, CEP70, B3GLCT, CTNS, PLEKHA7, NAT2, NIPAL1, CTTN, LARP1B, TMEM109, CSRNP2, SLC52A3, PLEKHF1, PDZK1, CUX1, BCAS1, GALC, RAD51C, MED4, HNMT, THY1, KCTD2, ZNF329, ARPC5L, COX17, SPSB2, ERMARD, SETMAR, NIPAL3, IDH3A, ATP5MK, EI24, MCCC1, GUF1, FKBP14, SMYD4, ALDOC, PRKCE, ICA1, PPP2CA, PIWIL4, MRPL22, TK2, CENPN, ASF1A, PLXNB2, ATP8B1, NDUFA12, ANAPC13, FKBP1A, RHOC, PTGFRN, GNAI3, KAZN, C5, PAQR5, TMC5, FBLIM1, FAM43A, GLB1L2, ROBO3, NUDT9, WAC, CPLX1, YWHAZ, SLC29A4, CHMP6, CNKSR3, SLC71A1, RPS28, NECTIN3, ADTRP, MRPL19, RPH3AL, LRRC28, SRP54, RAP1GDS1, MRPS7, LEMD3, FGFR3, PDCL3, BRCA1, CDK12, NELFB, INKA2, ANKRD10, MND1, USP22, BNIP3, MYO5B, UQCC1, HES2, TSFM, ADAM15, MPC1, TNK2, SH3YL1, HRCT1, UPF2, CTSS, ABHD10, TCP1, SLA, LYPLAL1, NEK6, HIPK2, ASL, STEAP3, LIMA1, SUPT4H1, CPEB4, FOXA3, KLHL2, CNGA1, LIN7B, UBE2H, IFT27, USP47, SULT1A4, MPND, PLA2G2A, DUSP18, IAH1, RCN1, CYP27A1, HRAS, ADAMTSL5, TMX4, ZHX1, MPZL1, CERK, FAM3C, STK11, PHACTR2, LPCAT2, MTMR3, PROC, ASNSD1, TOP2B, SLC67A1, ARL4A, RABGGTA, ADCY3, COPS7A, CLK2, DEFA1B, WRAP73, PNRC2, SETD9, STAT6, OGFOD3, RITA1, NRAS, ARSA, CKS2, ZSCAN31, SLC7A9, GNG10, TRAPPC4, ESRP1, GCN1, ATP2A3, POU2AF3, NDUFS5, SMG7, NTAQ1, MBOAT2, PEX6, VIRMA, CAPN12, LDAH, FABP2, CD164, SVOPL, TSEN34, WBP1L, NCALD, FAM50B, SERINC1, PFDN1, PCDH20, IGFBP6, RTTN, RP9, FFAR4, AP1S1, YBEY, TFIP11, SAMM50, STK39, ZNF689, SELENOT, LTBP4, MRPL43, DAAM1, AGR3, SERPINB1, N4BP2L2, SULT2A1, CCT3, HFE, MRPL34, ATP6V0D1

Column: ibd-21-251-s004.xls-ascol_locuslabel_txt-SYMBOL
Genes (151): ABLIM2, GPI, SLC75A1, SNAP29, DNAJC15, ZSWIM1, SETD9, CSF1R, TFIP11, LMNA, CCDC170, POMZP3, MGMT, ADH5, AGMAT, NUDT2, HIBCH, AMFR, SURF6, RPS26, PON2, EIF5A, GATM, VRK3, HLA-C, PSMA5, VIP, SORT1, ABTB1, RPSA, CPNE1, AMPD1, TXNDC16, SLC52A3, SRPRB, KIAA0513, INPP5E, GOLIM4, H2AZ1, OAS1, EXOSC6, RPS6KA2, DRD4, AK1, ELP5, MIX23, PANK1, RPS25, MCFD2, CMPK1, PELP1, OSBPL5, ARHGEF19, ABO, EIF2B1, GGT1, RAD51C, TTF1, EXOSC3, PSEN2, SRSF6, STEAP3, GALNT3, IER3, GSDMB, RMI1, FGD3, RASEF, HFE, RPA3, ATP1B1, SERTM1, MAP1LC3B, ALDH1A2, CBS, PSMA3, ACOT13, WDR41, FCGBP, UBR7, ATP5MK, HLA-DRB1, WFDC3, WAC, CDH2, ATRIP, SMG7, ABHD12, HINFP, GSTT1, PDCD4, THNSL2, TRIP6, VAMP4, TIPRL, SIRAL2, NTPCR, COL9A1, WLS, CHRNB1, NMRK1, MS4A12, CAPN9, MFSD2A, GFOD1, UQCRB, CDC16, EIF3H, PTER, FUT2, NCAPG2, PEX6, TRIM4, COMT, VGF, TOR1AIP2, RPS16, PRMT6, LIAT1, KCNS3, PGAP6, CHURC1, ATP13A1, GMCL1, C1orf50, PLEKHS1, XRCC6, HS3ST2, MRI1, KIAA0319L, WDR6, CBX3, EPHB2, FZD4, SNX8, PIGP, RPL22L1, PRELID1, IL1R2, CAMKK2, ANKRD36B, SPIN1, ANKRD9, ICA1, PEPD, SLC18A1, CHST13, CRYBB2, ATP6V0A2, POLR2J3, TPI1

Column: ibd-21-251-s006.xls-crossstudyeQTL_txt-SYMBOL
Genes (321): VRK3, STAT6, WFDC3, GAK, SURF1, SPSB2, SLC25A33, PHLDB3, MRPL28, TECPR1, CAPN12, NOXA1, DTX2, C17orf75, DDT, MSH3, SYS1, GTPBP10, CSTB, DNAJC5, LYZ, KLK1, NOMO1, PEX6, CHURC1, ATP6V0D1, GSN, SLC28A2, SGPP2, RCCD1, HEBP1, TTC23, PSCA, KDELR3, XKR6, SNX11, RPS26, SBF1, LIAS, PEPD, DYNC2I1, TRPT1, TMC5, BRWD1, NSFL1C, MRPL43, SERGEF, DRAM2, A2M, HRCT1, HNRNPC, UQCC2, STK25, NEK3, CYREN, PRELID1, FOLR3, ZG16B, ASL, IRF5, MANBA, IAH1, YBEY, TK2, RAB29, MED16, PLLP, NMRK1, GFPT1, NQO2, PTGR2, LDHC, ATP5MK, STAT3, CTC1, EFCAB14, GOLGA1, CFAP91, B4GALT7, IQCB1, TEAD2, ANKRD9, ZC2HC1A, SLC2A8, SPG21, SCO1, PRKCQ, SRSF6, CYB5R2, GNS, BBS2, MKRN2, AKR1C4, C19orf33, CD151, RABEP1, ZC3H3, PSORS1C1, PLEKHF1, CWF19L1, RABGGTA, DHX38, EXOSC6, USF1, INPP5E, LPCAT2, SPON1, CBR1, CXCL9, PIWIL4, CXCL10, NRXN2, MTFR1, SFMBT1, EEF1AKMT3, FECH, SLC16A14, RAB3IP, AMFR, ZNF586, ENTPD2, CTSS, ZNF329, SH3BGRL3, DMKN, ARV1, BORCS7, GSTM3, MRPL35, NICN1, FN3KRP, NUDT14, SAR1A, MRGBP, ACCS, TMEM231, BTNL8, C8orf33, NUDT9, RRP7A, TRIM4, MRPL34, RABGEF1, KCTD2, PYROXD1, CCDC25, FAS, KCTD10, RTN1, PANK1, YBX2, FOXRED1, TIMM10, TMEM220, EML3, IGFLR1, WRAP73, CCDC102A, ENOSF1, OCIAD2, CERS5, FAM149A, LDAH, PCYT2, MRPS7, ERMARD, PAX8, GAA, U2AF1L4, WDR41, ATP13A1, HLA-A, HEATR6, GSTT1, BST1, ERMAP, SLF1, POLR3K, DMAC2L, GSDMB, FAHD1, PHOSPHO2, DDX59, SPG7, MED4, ABHD12, PTER, PROC, PRKCE, SLC22A4, ARHGEF16, PIGF, HNRNPH1, PRKAR2A, OAS1, CPSF1, DOP1B, CPT1A, ACYP1, BTN3A2, GGT1, SAMD3, ESRP1, SHISAL2A, TMED5, CPNE1, WDR55, CYP27A1, LINS1, DCTN5, HK1, TSPAN14, PDZK1, POMZP3, HLA-C, C1orf50, MAP6D1, NDUFAF1, SLC35F2, FAAH, ELP5, UBAP2L, HEMK2, ARID1A, GSTA2, SMG7, VASH1, PPIL3, IFNAR2, MIX23, ARL17A, UQCC1, ATG10, OGFOD3, USP4, USP39, RPL13A, ZNF689, MBTPS1, CCDC32, BBS12, CYCS, ZXDC, GDE1, LEPROT, NAXE, ZBED11, NIPAL1, MUTYH, HIBCH, MZF1, ROBO3, S100A13, MRPS10, COMT, PGAP6, AP4M1, HLA-DRB1, POLR2L, FIS1, TSEN2, RAD51C, NPDC1, MRPL21, CYP4F2, PIGP, DENND2D, GSTA1, TUBG1, ERAP2, OSCP1, EIF2S2, UGDH, OMA1, TAF1C, CAMKK2, PSMD5, SIRAL2, RPL8, PCYOX1, ATP5IF1, INTS4, METTL27, VAMP1, MIF, SNX16, THOP1, PTPA, SPINK1, NCAPD2, SLC27A3, ZNF211, MGA, TRIM68, ALDH6A1, CEP104, GSTO1, HFE, RARRES2, ADCY3, POLR2J, CRIPT, PNRC2, ANKRD36B, ZSCAN31, SIMC1, ATL3, ATP2A3, TMEM109, C5, UQCR10, GPX7, HS3ST6, PTDSS2, HOXB7, TTC32, MAU2, WDR48, PSMG1, GMPPB, ANAPC13

Column: ibd-21-251-s006.xls-crossstudyeQTL_txt-SYMBOL_S
Genes (359): HMGN1, CAST, DCPS, MCTP1, MIF4GD, PLEKHF2, MRE11, CFLAR, ELOA, NUP88, CUL5, NELFB, FKBP1A, DNAAF1, REEP1, SLK, UGDH, PARP9, GSTT1, NUDT22, UFD1, YEATS4, SYNM, SURF6, MXD1, LIMA1, PRXL2A, NUCKS1, HACL2, CCP110, ITPKA, NT5C2, SCAND1, PHACTR4, CDC42SE1, EAF2, OSTF1, CTSK, TARS2, LDHA, WDR6, EVA1C, ZNF671, FURIN, ANKRD35, RNH1, TBCD, TAF6, USP34, RAB5B, BBS2, TCN2, CFD, HS1BP3, CNTNAP1, FBXL6, NFU1, ZNF79, ERGIC3, GNMT, STIP1, TSG101, GGCX, LEPR, LYPD2, BRF1, YPEL4, CEP63, PSD4, SURF2, TMEM200A, SLC2A4, EXT2, P2RX4, PGAP6, POLR2C, ABHD11, SSC4D, VRK3, CDK5R1, IMPA1, HAS1, MCM3AP, BRWD1, HEXD, AKR1C2, DIP2A, SNRNP25, ASL, TPRG1L, LZTS2, ANKRD34B, CCDC15, MRPL28, AFG2B, TTLL4, IPO4, DNTTIP1, RECQL, OR2AG1, GUCA1B, TSTD1, INPP1, DDX41, LMF2, CDK5RAP2, ACOT8, HOXB2, GPATCH4, SLC11A1, FARSB, MORC2, GTF2H1, PPIG, KCNK6, KANSL3, TMEM219, ACTA2, CRTC2, NUBP2, NFXL1, CHST13, ANO8, LAMC1, KIF20B, PPM1E, ADAT1, SIGLEC11, KLRC1, PPP1R14B, RIGI, NAAA, SLX4, STOX1, PILRB, FAM221B, TIMCC, TACSTD2, LRRC23, CAMSAP2, ITPR3, DFFB, CHI3L2, GAST, CLDN15, DRAM2, GSTA2, RUFY1, SP140, GSTA1, ORMDL3, U2AF1L4, ESCO2, CDKL1, MAP3K2, HSD17B13, OGFOD1, MED24, PPFIBP2, SLC2A5, AGGF1, PLA2G7, CERS2, LEMD3, ZNF17, WDR7, RPS23, RABEPK, CCDC18, NSUN4, ANKLE1, SLC38A1, CYB5D2, ZDHHC18, NARS1, MTFMT, CHTOP, POC1A, EMC10, SPRY1, SERHL2, AMFR, BMF, PPARG, ATP13A1, C6orf120, ATPAF1, PTK7, TASOR2, HLA-DRB3, GSTM4, SUPT4H1, RNF167, LIN52, CRAT, CCNE1, ERAP1, COPB1, HP, ZNF584, RBM12, NT5DC2, ZSCAN12, ARNT, ZKSCAN1, PKIA, NCAPD2, NEURL2, CYP4V2, LY6K, PPA1, HAX1, C1QL1, RAB40B, XRCC1, FBXL8, TAF1C, SPMIP4, PPP6R2, TMED9, SVBP, WDCP, CLEC5A, PYGB, HIGD2A, DOK4, HLA-DRB5, TSFM, LIAS, NUP85, CD2BP2, HLA-G, GTPBP2, RALY, ATP5MK, HEMK1, PPM1M, FAM167A, CEP250, RIBC2, CERS3, CEBPG, C1QBP, SUCLA2, DIP2B, DR1, ARL17A, MYH3, BST1, HLA-A, TTC13, TNFAIP2, BRI3, RPGRIP1, OAS2, OCIAD1, SCGB3A2, CBR3, HLA-DQA1, BIRC7, FZD1, PCBP3, TIRAP, OR52K2, KAZALD1, ARHGAP40, RARA, LRRC61, SCIMP, RHOA, SUN2, CD151, COG7, ZBTB3, HLA-C, ZMAT2, MDM2, MAPK3, PKMYT1, ZNF554, NAPRT, CKAP2, TXNDC12, NSF, TMEM141, MMAB, FAHD1, PHF19, C5, PYCR1, CARD9, ANKRD36, JKAMP, HLA-DRB4, PIGF, CRIPT, SESN2, LSS, ZNF573, ZNF606, TMEM220, CISD2, SLC22A5, VAMP8, ABCC5, VAMP1, IGHMBP2, BORCS7, ZFTRAF1, TTC3, AKR1A1, RPSA, TAPBPL, CTDNEP1, PPP1R14A, ZFYVE19, SERPINB6, SPATC1L, VARS2, SRA1, IGFLR1, POLR2L, EBNA1BP2, TIMELESS, COX17, CIPC, PDE7A, SETD4, TNPO3, FBXL5, GRB2, ITIH4, SLC39A3, FNTB, NCAPG2, TESMIN, RPL13, CHID1, ENTR1, NRDC, MYRFL, RAB24, ZP3, BTNL3, NT5C3B, ARPC2, CLDN23, RAD51, SOCS5, GSTA3, CSTA, HLA-DQB1, CCDC86, ZSWIM1, MAU2, CNNM2, RSU1, NANP, NSMF

Column: ibd-21-251-s002.xls-sigmoid_locuslabel_txt-SYMBOL
Genes (155): ZDHHC1, PRMT6, SRP19, CHIC2, SNAP29, HIBCH, HEATR1, CREBZF, WDR41, PYROXD2, BTNL3, CYP27A1, YBEY, HFE, TPD52L1, SLC28A2, ZSCAN31, PLA2G4C, ICA1, GRHPR, MYB, ACCS, RPL22L1, BDKRB1, APH1B, MRI1, ANKRD36B, COQ9, HEBP1, MTR, CDK5RAP2, TIMM10, PIGS, KLF4, CFAP95, LINGO1, DEFB1, B3GNT3, NQO2, FOXRED1, CAMKK2, ERAP2, RRP7A, ANAPC13, RARRES1, ATP13A1, TRIM4, GPX7, XTBD1, LDLRAP1, UBA7, CPNE1, PON2, CNOT2, CNOT8, INPP5E, PPIL3, NPM3, MED4, WDR33, LEPROT, GSDMB, GGT1, RDX, LIAT1, AMFR, PTER, IFIT1, TRIM9, KCTD10, LPCAT2, POMZP3, PEX6, CFAP91, ZNHIT6, RASEF, RPS26, SYS1, LRSAM1, TFIP11, ZNF410, TMEM38B, CTNNAL1, KCNS3, IL7, GRHL2, DDX59, MRPS21, CRYBB2, CHURC1, SIRAL2, P2RX1, ELP5, LLGL2, GSTT1, VPS8, COX5B, ADH1C, ANKRD10, NPSR1, VPS37A, MBP, EEF2KMT, TPD52, DCTN5, ABCC4, IL7R, PCBP4, CASP7, LBH, NUDT14, CSNK1D, WFDC3, SEC61G, PSMD5, CNGA1, RRAGA, RPS6KA2, TRA2A, GALNT4, PLEC, TSC22D1, CRISPLD2, CPLX1, LDHC, ATP5MK, HSPBAP1, PDZK1, WAC, TSLIG3B, DHX9, SLC25A34, ARSA, RRAS, NUP214, PANK1, ZMAT3, RALB, PRELID1, EAF2, HLA-DRB1, PIGP, METTL27, SLF1, LMAN2, SIRT6, PHLDB3, THNSL2, DHX58, ANGEL1, TOMM5, RNF157, COMMD10, WDR48, BRWD1
